Gene lists read by software from the paper's tables and supplementary files (Rummagene). Names were converted to human gene symbols, whatever the organism studied; row order is not kept.

Genes (8): AP3D1 ASMTL C1QB FETUB GOSR2 KRT77 PLTP RMP64
Column: fpain-06-1501932.nxml-Table_3-Protein

Genes (105): ABTB2 ACO1 AHSG AMBP ANKAR ANTXR1 AP3D1 ARHGAP21 ASH1L ASMTL ATP11A ATP5F1B BLTP1 BRDT C1QB C1R C4BPA C5 C8G C9 CADPS2 CDC20 CEP57 CFD CFH CFHR3 CFHR5 CILK1 CNOT3 CRTAC1 CTSB DPYS DPYSL5 DUSP2 EIF5B EVI5 F10 F11 F13B FABP4 FETUB FGA GAPDH GLB1L2 GOLGB1 GOSR2 GTF3C2 H6PD HBA1 HBB HBE1 HERC6 HNF1A IL1RAP ITIH3 ITIH4 JCHAIN KIAA0825 KLKB1 KRT71 KRT77 LBP LRRC37A3 LYST MAK MAOA MDN1 MST1R MYH7B NEK1 NOL8 NR1H4 NSD3 PALM2AKAP2 PIGR PLTP PPFIA4 PPP1R21 PSMA5 PSMB1 PSMB5 PSMC2 RBBP8NL RBP4 RIPOR1 RMP64 RPUSD1 RYR3 S100A8 SAA1 SERPINA1 SERPINF1 SF3B6 SMPDL3A SPTAN1 TBC1D4 TNFAIP1 TOP3A TPM1 TRPM8 TTN TXLNA VTN VWA8 VWF
Column: Table2.xlsx-Sheet1-PROTEIN_ID

Paper: PMC11832531
